Paper: PMC6971247
Source: Rummagene, which extracts columns of genes from supplementary tables. Genes are given as human symbols even where the study used another organism, and not in the table's order.

Column: 41467_2019_14144_MOESM19_ESM.xlsx-Fig4a_c-gene
Genes (54): ADAD1, ADORA1, BACH2, BLTP1, CCDC85B, CD247, CLEC16A, COG6, COL16A1, D2HGDH, EMSY, FADS1, FLG, GATA3, GLB1, GNA15, GSDMB, HLA-DQA1, IL13, IL18R1, IL21R, IL2RA, IL33, IL4R, IL6, ITGB8, JAZF1, LPP, MAP3K14, MUC5AC, NDFIP1, NPNT, NSMCE1, OTULINL, PLXNC1, PPP1R1B, PRKCQ, PTPRC, PTPRK, RAD51B, RORA, RUNX1, SHARPIN, SLC7A10, SMAD3, STAT6, SYMPK, TBL1XR1, TGFBR1, TLR1, TNFAIP8, TNFRSF8, TSLP, ZNF652

Column: 41467_2019_14144_MOESM19_ESM.xlsx-supplementary_fig3-gene; 41467_2019_14144_MOESM19_ESM.xlsx-supplementary_fig5-gene
Genes (53): ADAD1, ADORA1, BACH2, BLTP1, CCDC85B, CD247, CLEC16A, COG6, COL16A1, D2HGDH, EMSY, FADS1, FLG, GLB1, GNA15, GSDMB, HLA-DQA1, IL13, IL18R1, IL21R, IL2RA, IL33, IL4R, IL6, ITGB8, JAZF1, LPP, MAP3K14, MUC5AC, NDFIP1, NPNT, NSMCE1, OTULINL, PLXNC1, PPP1R1B, PRKCQ, PTPRC, PTPRK, RAD51B, RORA, RUNX1, SHARPIN, SLC7A10, SMAD3, STAT6, SYMPK, TBL1XR1, TGFBR1, TLR1, TNFAIP8, TNFRSF8, TSLP, ZNF652

Column: 41467_2019_14144_MOESM9_ESM.xlsx-Sheet1-Supplementary_Data_6
Caption: Another low frequency variant of special interest, is a 3 prime UTR variant, rs41283**6**  Supplementary Data 6
Genes (28): AAGAB, ADORA1, CCR7, CD247, CHI3L1, CHIT1, CTSW, EFEMP2, FADS1, GNA15, GSDMB, IGFBP4, IKZF3, IL21R, IL6, ITGB8, MYBPH, NDFIP1, ORMDL3, PHOSPHO1, PPFIA4, PPP1R1B, SMAD3, STARD3, STEAP1B, TGFBR1, TMEM258, TSLP

Column: 41467_2019_14144_MOESM16_ESM.xlsx-Sheet1-Unnamed_4
Caption: the asthma association signals. DEPICT prioritized 71 (FDR < 0.05) known genes (Supplementary Data **13**)  Supplementary Data 13
Genes (129): AAGAB, ABCB5, ABI3, ACKR5, ACO2, ADAD1, ADAM19, ADGRB2, ADORA1, ALG2, BACH2, BLTP1, CCDC85B, CD247, CFL1, CLEC16A, COG6, COL16A1, CRNN, CSDC2, CTSW, CYFIP2, D2HGDH, DAW1, DDX6, DESI1, DEXI, EFEMP2, EMSY, ERBB3, FADS1, FADS2, FAM114A1, FEN1, FIBP, FLG, FLG2, FMNL1, FNDC9, GLB1, GNA15, GPR18, GPR183, GRB7, GSDMB, GVQW3, IKZF3, IKZF4, IL13, IL18R1, IL18RAP, IL2, IL21, IL21R, IL33, IL33R, IL4R, IL6, IQCH, ITGB8, ITK, JAZF1, KDM8, KRT222, KRT24, LPP, MAP3K14, MEI1, MUC5AC, MUS81, MYO1A, MYRF, NAB2, NDFIP1, NEMP1, NIPAL4, NRROS, NSMCE1, ORMDL3, OTULIN, OTULINL, PA2G4, PHF5A, PHOSPHO1, PLXNC1, PMM1, POLR3H, PTPRC, PTPRK, RAD51B, RDH16, RORA, RPTN, RUNX1, S100A10, S100A11, SEC61B, SHARPIN, SLC25A46, SLC7A10, SMAD3, SMARCE1, SNU13, SNX32, SPATA32, STAT6, SUOX, TAC3, TBL1XR1, TCHH, TEF, TGFBR1, THAP12, TLR1, TLR10, TLR6, TMEM232, TNFAIP8, TNFRSF8, TOB2, TSLP, UBAC2, WDR36, XRCC6, ZBTB10, ZBTB39, ZC3H7B, ZNF652, ZPBP2

Column: 41467_2019_14144_MOESM16_ESM.xlsx-Sheet1-Unnamed_5
Caption: the asthma association signals. DEPICT prioritized 71 (FDR < 0.05) known genes (Supplementary Data **13**)  Supplementary Data 13
Genes (128): AAGAB, ABCB5, ABI3, ACKR5, ACO2, ADAD1, ADAM19, ADGRB2, ADORA1, ALG2, BACH2, BLTP1, CCDC85B, CD247, CFL1, CLEC16A, COG6, COL16A1, CRNN, CSDC2, CTSW, CYFIP2, D2HGDH, DAW1, DDX6, DESI1, DEXI, EFEMP2, EMSY, ERBB3, FADS1, FADS2, FAM114A1, FEN1, FIBP, FLG, FLG2, FMNL1, FNDC9, GLB1, GNA15, GPR18, GPR183, GRB7, GSDMB, IKZF3, IKZF4, IL13, IL18R1, IL18RAP, IL2, IL21, IL21R, IL33, IL33R, IL4R, IL6, IQCH, ITGB8, ITK, JAZF1, KDM8, KRT222, KRT24, LPP, MAP3K14, MEI1, MUC5AC, MUS81, MYO1A, MYRF, NAB2, NDFIP1, NEMP1, NIPAL4, NRROS, NSMCE1, ORMDL3, OTULIN, OTULINL, PA2G4, PHF5A, PHOSPHO1, PLXNC1, PMM1, POLR3H, PTPRC, PTPRK, RAD51B, RDH16, RORA, RPTN, RUNX1, S100A10, S100A11, SEC61B, SHARPIN, SLC25A46, SLC7A10, SMAD3, SMARCE1, SNU13, SNX32, SPATA32, STAT6, SUOX, TAC3, TBL1XR1, TCHH, TEF, TGFBR1, THAP12, TLR1, TLR10, TLR6, TMEM232, TNFAIP8, TNFRSF8, TOB2, TSLP, UBAC2, WDR36, XRCC6, ZBTB10, ZBTB39, ZC3H7B, ZNF652, ZPBP2

Column: 41467_2019_14144_MOESM10_ESM.xlsx-Sheet1-Unnamed_10
Caption: indicates the most likely candidate gene at the locus as described in Supplementary Data **7**  Supplementary Data 7
Genes (5): COL16A1, MEIOSIN, NSMCE1, SIX5, SYMPK
